Paper: PMC5758607
Gene lists read by software from the paper's tables and supplementary files (Rummagene). Names were converted to human gene symbols, whatever the organism studied; row order is not kept.

Column: Table_1.DOC-0-Gene_Symbol
Caption: Click here for additional data file
Genes (76): ACO1, ACO2, ARG1, ARG2, ASL, ASS1, CA9, CS, DLAT, DLD, FASN, FH, G6PC1, G6PC2, G6PC3, GLS, GLS2, GLUD1, GLUL, GOT1, GOT2, GPT, GPT2, GRIK5, GSX1, GSX2, GYS1, HK1, HK2, HK3, HMGCL, HMGCR, HMGCS1, HMGCS2, IDH1, IDH2, LDHA, LDHB, LDHC, MDH1, MDH2, ME1, ME2, OGDH, OTC, PC, PDHA1, PDHA2, PDHB, PDK1, PFKFB3, PFKM, PGAM2, PGK1, PHGDH, PKM, PYGM, SCD, SDHA, SDHB, SDHC, SDHD, SLC17A6, SLC17A7, SLC17A8, SLC1A1, SLC1A2, SLC1A3, SLC1A5, SLC1A6, SLC1A7, SLC25A20, SLC2A1, SLC7A13, SLC7A5, SLC9A1
